Paper: PMC10637000
Source: Rummagene, which extracts columns of genes from supplementary tables. Genes are given as human symbols even where the study used another organism, and not in the table's order.

Column: 13059_2023_3085_MOESM8_ESM.csv--transgene
Caption: where 441 transgenes, most of them TFs, were individually overexpressed in primed hESCs for 4**8**  Additional file 8. Related to Fig. 3. Contains estimated TE subfamily activities for the RNA-seq dataset of transgene overexpression in hESCs [47] in .csv format, available at URL: https://doi.org/10.5281/zenodo.8116824. Title of data: Transposable element (TE) subfamily cis-regulatory activities estimated from 441 transgene overexpression experiments in human embryonic stem cells (hESCs). Description of data: Activities were estimated using craTEs with the weighted susceptibility matrix N computed with \documentclass[12pt]{minimal} \usepackage{amsmath} \usepackage{wasysym} \usepackage{amsfonts} \usepackage{amssymb} \usepackage{amsbsy} \usepackage{mathrsfs} \usepackage{upgreek} \setlength{\oddsidemargin}{-69pt} \begin{document}$$L = 2.5e5kB$$\end{document}L=2.5e5kB. Rows are transposable element (TE) subfamilies, columns are as follows: \documentclass[12pt]{minimal} \usepackage{amsmath} \usepackage{wasysym} \usepackage{amsfonts} \usepackage{amssymb} \usepackage{amsbsy} \usepackage{mathrsfs} \usepackage{upgreek} \setlength{\oddsidemargin}{-69pt} \begin{document}$$\cdot$$\end{document}· Estimate: estimated cis-regulatory activity, correponds to a linear regression coefficient. \documentclass[12pt]{minimal} \usepackage{amsmath} \usepackage{wasysym} \usepackage{amsfonts} \usepackage{amssymb} \usepackage{amsbsy} \usepackage{mathrsfs} \usepackage{upgreek} \setlength{\oddsidemargin}{-69pt} \begin{document}$$\cdot$$\end{document}· Std. Error: standard error of linear regression coefficient. \documentclass[12pt]{minimal} \usepackage{amsmath} \usepackage{wasysym} \usepackage{amsfonts} \usepackage{amssymb} \usepackage{amsbsy} \usepackage{mathrsfs} \usepackage{upgreek} \setlength{\oddsidemargin}{-69pt} \begin{document}$$\cdot$$\end{document}· t value: t value corresponding to t-test with H0: Estimate = 0 and HA: Estimate \documentclass[12pt]{minimal} \usepackage{amsmath} \usepackage{wasysym} \usepackage{amsfonts} \usepackage{amssymb} \usepackage{amsbsy} \usepackage{mathrsfs} \usepackage{upgreek} \setlength{\oddsidemargin}{-69pt} \begin{document}$$\ne$$\end{document}≠ 0. \documentclass[12pt]{minimal} \usepackage{amsmath} \usepackage{wasysym} \usepackage{amsfonts} \usepackage{amssymb} \usepackage{amsbsy} \usepackage{mathrsfs} \usepackage{upgreek} \setlength{\oddsidemargin}{-69pt} \begin{document}$$\cdot$$\end{document}· \documentclass[12pt]{minimal} \usepackage{amsmath} \usepackage{wasysym} \usepackage{amsfonts} \usepackage{amssymb} \usepackage{amsbsy} \usepackage{mathrsfs} \usepackage{upgreek} \setlength{\oddsidemargin}{-69pt} \begin{document}$$Pr(>|t|)$$\end{document}Pr(>|t|) : probability (p-value) of observing a more extreme t value. \documentclass[12pt]{minimal} \usepackage{amsmath} \usepackage{wasysym} \usepackage{amsfonts} \usepackage{amssymb} \usepackage{amsbsy} \usepackage{mathrsfs} \usepackage{upgreek} \setlength{\oddsidemargin}{-69pt} \begin{document} [...]
Genes (437): AATF, ALX3, ANKRD22, AR, ARID3A, ARNT2, ASCL1, ASCL2, ASH2L, ATF1, ATF2, ATF3, ATOH1, BACH1, BANP, BARHL2, BARX2, BATF, BATF3, BCL6, BHLHE40, BLZF1, BMP4, BRF2, CBX2, CBX8, CCNE1, CDKN1B, CDX2, CDYL, CDYL2, CEBPA, CEBPB, CEBPD, CHD1, CHD4, CREB1, CREB3, CRY1, CRY2, CTBP2, CTCF, CTCFL, CTNNB1, CUX1, DCP1A, DEDD2, DLX2, DLX3, DLX4, DLX5, DLX6, DMRT1, DMRTC2, DNMT3L, DUX4, DVL2, E2F1, E2F4, E2F6, E2F7, EBF1, EED, EEF1A1, EGFLAM, EGR1, EGR2, EHF, ELF1, ELF2, ELF4, ELF5, ELK1, ELK3, ELL2, ELOA, EN1, EOMES, ERG, ESR1, ESRRA, ESRRB, ESRRG, ESX1, ETS1, ETS2, ETV1, ETV2, ETV3, ETV5, ETV6, EVX1, EYA1, FBXO15, FEV, FIGLA, FLI1, FOS, FOSL1, FOSL2, FOXA1, FOXA2, FOXB1, FOXC1, FOXD1, FOXD3, FOXD4L3, FOXE3, FOXF1, FOXG1, FOXH1, FOXJ1, FOXL2, FOXM1, FOXN3, FOXO3, FOXP1, FOXP3, FOXS1, GABPA, GADD45A, GATA1, GATA2, GATA3, GATA6, GBX2, GLI1, GLIS2, GRHL2, GSC, GTF2B, GTF2F1, GTF3C2, H2AZ1, H3C14, HDAC2, HDAC3, HDAC6, HDAC8, HES1, HESX1, HEY1, HHEX, HMGA2, HMGB2, HMGN1, HMGXB4, HNF1A, HNF4A, HOPX, HOXA10, HOXA2, HOXA3, HOXA9, HOXB1, HOXB3, HOXB4, HOXC9, HOXD1, HOXD10, HOXD13, HOXD3, HSF1, ID1, ID3, IKZF1, IRF1, IRF2, IRF3, IRF4, IRF5, IRX2, ISL1, ISL2, JAG1, JARID2, JUN, JUNB, JUND, KAT8, KDM1A, KDM5A, KDM5B, KLF1, KLF11, KLF12, KLF14, KLF15, KLF2, KLF3, KLF4, KLF5, KLF8, KLF9, L3MBTL2, LHFPL6, LHX1, LHX2, LHX3, LHX4, LHX5, LIN28A, LMO1, LMO2, LMX1A, MAB21L2, MAB21L3, MAFK, MAX, MEF2A, MEF2C, MEIS1, MEIS2, MIF4GD, MKRN1, MNX1, MSC, MSGN1, MSI1, MSX2, MXI1, MYB, MYBL2, MYC, MYF5, MYF6, MYOD1, MYT1, NANOG, NELFA, NELFE, NEUROD1, NEUROD2, NEUROD4, NEUROD6, NEUROG1, NEUROG2, NEUROG3, NFATC1, NFE2L1, NFIB, NFIC, NFIL3, NFYB, NKX2-1, NKX2-2, NKX2-5, NKX6-1, NKX6-2, NKX6-3, NPAS2, NR1D2, NR2C2, NR2E1, NR2F1, NR2F2, NR3C1, NR4A2, NR4A3, NR5A1, NRF1, NSD2, OLIG1, OLIG2, OSTF1, OTP, OTX1, OTX2, OVOL2, PA2G4, PABPC1, PATZ1, PAX2, PAX5, PAX6, PAX8, PBX1, PCDH1, PDX1, PHF8, PHOX2B, PITX2, PITX3, PKNOX2, PLXNB3, PML, POLR3A, POU2AF1, POU2F2, POU3F2, POU4F1, POU4F3, POU5F1, PPARG, PPARGC1A, PRDM1, PTAFR, PTF1A, RAD21, RARA, RARG, RBBP5, RBBP6, RBPJ, REPIN1, REST, RFX2, RFX5, RFXAP, RHOXF2, RNF2, RPS6KA1, RREB1, RSPO1, RUNX1, RUNX3, RUVBL2, RXRA, SALL1, SALL4, SAP30, SETDB1, SIM1, SIN3A, SIRT3, SIRT6, SIX1, SIX5, SLBP, SMAD1, SMAD2, SMAD3, SMAD4, SMAD5, SMAD7, SMARCA4, SMARCB1, SMC3, SNAI1, SNAI2, SNAI3, SNAPC1, SOX10, SOX11, SOX14, SOX15, SOX17, SOX2, SOX5, SOX6, SOX7, SOX9, SPI1, SPIB, SPIC, SPZ1, SREBF2, SRSF6, SSX4B, STAG1, STAT3, STAT4, STAT5A, STRA8, SUB1, SUZ12, TAF7, TAL1, TBX2, TBX3, TBX4, TBX5, TBX6, TBXT, TCEA3, TCF12, TCF23, TCF4, TCF7L2, TEAD4, TFAP2A, TFAP2B, TFAP2C, TFAP4, TFCP2L1, TFE3, TGIF1, TGM2, THAP1, THAP11, THAP3, THAP7, TLK1, TLX3, TP53, TP73, TRAF4, TRIM28, TRPV2, TSHZ1, TWIST2, TYRP1, UBTF, UGP2, USF1, USF2, VAX1, VDR, VPS72, WNT3A, WRNIP1, WT1, XRCC4, YBX1, YY1, ZBED4, ZBTB3, ZBTB33, ZBTB45, ZBTB7A, ZFAND3, ZFP57, ZIC1, ZIC3, ZKSCAN1, ZMAT4, ZMYND12, ZNF217, ZNF263, ZNF274, ZNF280B, ZNF281, ZNF426, ZNF646, ZNF706, ZNF713, ZSCAN4

Column: 13059_2023_3085_MOESM7_ESM.csv--transgene
Caption: individually overexpressed in primed hESCs for 48 h through a dox-inducible system (Fig. 2C) [4**7**]  Additional file 7: Table S7. Estimated cis-regulatory activities for the TE subfamilies and transgene overexpression experiments underlying Figs. 3A and S4
Genes (56): ALX3, CDX2, DLX2, DLX3, DLX4, DLX5, DVL2, EOMES, GATA1, GATA2, GATA3, GATA6, HES1, HEY1, HHEX, HOXA2, HOXB3, HOXD13, HOXD3, IRX2, KLF1, KLF14, KLF2, KLF4, KLF5, LHX1, LHX3, LHX5, MNX1, MYB, MYT1, NEUROD1, NEUROD2, NEUROD4, NEUROG3, NR2E1, NR5A1, PAX2, PAX5, PAX8, PDX1, PHF8, POU3F2, POU4F1, POU4F3, RUNX1, RUNX3, SNAI1, SNAI2, SNAI3, SOX15, SOX17, TEAD4, TFAP2C, WNT3A, ZSCAN4
